Paper: PMC12415030
Source: Rummagene, which extracts columns of genes from supplementary tables. Genes are given as human symbols even where the study used another organism, and not in the table's order.

Column: DataSheet1.docx-1-Gene
Genes (7): GAPDH HIF1A IFNG NFKB1 SIRT1 SLC2A1 SOCS1
